Source: Rummagene, which extracts columns of genes from supplementary tables. Genes are given as human symbols even where the study used another organism, and not in the table's order.

Genes (11): AMER1, APC, KRAS, MSH3, MSH6, PIK3CA, SMAD4, SOX9, TCF7L2, TGFBR2, TP53
Column: oncotarget-08-7852.nxml--Gene
Caption: A subset of 1**3**  Validated of distinct and known variants in mismatch repair, tumor suppressors and oncogenesMSH3MSH6AMER1APCTP53SMAD4SOX9TCF7L2TGFBR2PIK3CAKRAS

Paper: PMC5341754
